Paper: PMC5877435
Gene lists read by software from the paper's tables and supplementary files (Rummagene). Names were converted to human gene symbols, whatever the organism studied; row order is not kept.

Column: bjc2017474x1.docx-0-Gene_Name_Human
Caption: Click here for additional data file
Genes (11): CCNB1 FOXM1 STMN1 CENPF PLK1 GAPDH AURKB CDC25C CENPE CENPA PTTG1

Column: bjc2017474x1.docx-1-Upstream_Regulator
Caption: Click here for additional data file
Genes (10): RABL6 E2F3 CSF2 MITF CCND1 PTGER2 FOXM1 MYC EP400 ERBB2
